Paper: PMC7012447
Source: Rummagene, which extracts columns of genes from supplementary tables. Genes are given as human symbols even where the study used another organism, and not in the table's order.

Column: pgen.1008527.s006.xlsx-Sheet1-Gene
Caption: for a deletion, on an ABI 3130XL Genetic Analyzer. Primer sequences are available in **S6 Table**  Candidate causal variants identified from whole genome sequencing, and primer sequences used for Sanger sequencing and fragment length analysis.(XLSX)  Click here for additional data file
Genes (5): KCNIP4, ZBTB12, PRSS12, ITPR3, PLXNA1
